Paper: PMC7487997
Source: Rummagene, which extracts columns of genes from supplementary tables. Genes are given as human symbols even where the study used another organism, and not in the table's order.

Column: 40364_2020_Article_221.nxml--miRNA_Target_gene
Caption: of studies demonstrated that SNHG16 functions as a ceRNA to regulate multi miRNAs, including miR-12**4**  CeRNA function of SNHG16 in cancerCDC25B/CDK1–HOXA7BCL9JAK2/STAT3ZEB1retinoblastomaMUC5ACTIMP3hepatocellular carcinomaHMGB1FGF19EGFRPRMT5HK2BDN, YAP1PIM1EphA2STAT3breast cancer
Genes (12): BCL9, EGFR, FGF19, HK2, HMGB1, HOXA7, MUC5AC, PIM1, PRMT5, STAT3, TIMP3, ZEB1
